Paper: PMC3384313
Gene lists read by software from the paper's tables and supplementary files (Rummagene). Names were converted to human gene symbols, whatever the organism studied; row order is not kept.

Column: supp_gks190_nar-02270-m-2011-File011.xlsx-HepG2_target_genes-Table_S3_HNF4-specific_binding_sites_and_Gene_Ontology_analysis_of_HNF4α_specific_target_genes
Caption: Supplementary Data
Genes (132): ABCB6, ACOT1, ACOT2, ADGRG1, AGT, AGXT, AHSG, AK2, AKR1A1, AKR1D1, ALAD, ALDH1L1, ALDH6A1, AQP11, ARHGAP35, ASAH1, B9D1, BEX1, BNIP3, BPHL, C11orf52, C5, CAPN3, CASKIN2, CCDC85B, CCDC93, CCR6, CEP57, CERK, CFB, CFLAR, CHD9, CHMP1B, CHST13, CHST5, CLDN19, CNNM2, COBL, COPA, CYB5A, CYB5D1, CYB5R3, CYP4F12, DENND1A, DIDO1, DNAJC25, DOCK6, DOLPP1, EHHADH, ENTPD2, ENTPD5, EPB41L1, EPS8L2, ERBB3, F11, FAM3B, FKBP10, FUOM, GGT1, GJB1, GNA11, HAAO, HCAR3, HGD, HIRA, HMOX1, HNF1A, HNMT, HPN, HSD17B11, IFT88, IL32, INHBE, IQSEC1, KLC4, KLHDC2, LIME1, LRRC1, MLX, MVP, MYORG, NADK, NBL1, NEU4, NFX1, NHERF1, NSMF, PCYT2, PDK2, PDZK1, PIPOX, PLA2G12B, PLXNC1, PRUNE1, PTP4A1, RAB32, RAB5C, RANBP3, RGS3, RIN3, RIPK4, RPS6KA1, SAMHD1, SEC24D, SEMA4G, SERINC2, SFXN3, SGK2, SHARPIN, SLC16A4, SLC26A2, SLC2A4RG, SLC37A4, SLC38A3, SLCO2B1, SMPDL3A, SNX24, SPG21, SRSF11, SSUH2, SULT1C2, TBC1D14, TCEAL8, TEX2, TMEM106A, TMEM37, TRAF7, UGT2A3, USP31, VTN, WDR59, XYLB

Column: supp_gks190_nar-02270-m-2011-File011.xlsx-HepG2_target_genes_m2p1kb-Table_S3_HNF4-specific_binding_sites_and_Gene_Ontology_analysis_of_HNF4α_specific_target_genes
Caption: Supplementary Data
Genes (52): ACOT1, ACOT2, AHSG, ALDH6A1, AQP11, ASAH1, BNIP3, BPHL, C11orf52, CCDC93, CCR6, CFB, CFLAR, CHST13, CLDN19, COPA, CYB5A, CYB5R3, CYP4F12, EHHADH, ENTPD2, FKBP10, FUOM, GGT1, HAAO, HGD, HIRA, HNF1A, HSD17B11, IL32, INHBE, IQSEC1, KLC4, LRRC1, MLX, NADK, NEU4, PCYT2, PDZK1, PIPOX, PLA2G12B, RAB32, RIN3, RIPK4, SAMHD1, SEMA4G, SHARPIN, SLC16A4, SLC2A4RG, SRSF11, USP31, XYLB
